Paper: PMC4750748
Source: Rummagene, which extracts columns of genes from supplementary tables. Genes are given as human symbols even where the study used another organism, and not in the table's order.

Column: or-35-03-1318.nxml--Gene
Caption: Green Real-time PCR Master Mix (Takara, Shiga, Japan). Primers for qRT-PCR are listed in **Table II**  Real-time PCR primersGAPDH (control)Sulf2CD82FGFR4IGF1NR4A3FIGFMAPKAPK3PDGFCPGFSH2D2A
Genes (9): NR4A3, PGF, FGFR4, MAPKAPK3, PDGFC, IGF1, VEGFD, SH2D2A, CD82
